Paper: PMC11041520
Source: Rummagene, which extracts columns of genes from supplementary tables. Genes are given as human symbols even where the study used another organism, and not in the table's order.

Column: TEMI_A_2341142_SM6980.xls-Data_Supplementary_2-Unnamed_1; TEMI_A_2341142_SM6980.xls-Data_Supplementary_2-Unnamed_2; TEMI_A_2341142_SM6980.xls-Data_Supplementary_2-Unnamed_4; TEMI_A_2341142_SM6980.xls-Data_Supplementary_2-Unnamed_7; TEMI_A_2341142_SM6980.xls-Data_Supplementary_2-Unnamed_8
Genes (6): BAG6, C6orf47, CLIC1, GPANK1, MSH5, PRB3

Column: TEMI_A_2341142_SM6980.xls-Data_Supplementary_2-Unnamed_5; TEMI_A_2341142_SM6980.xls-Data_Supplementary_2-Unnamed_6
Genes (7): BAG6, C6orf47, CLIC1, GPANK1, MSH5, PRB3, WHR1
